Source: Rummagene, which extracts columns of genes from supplementary tables. Genes are given as human symbols even where the study used another organism, and not in the table's order.

Genes (5): F10, F11, F7, F8, F9
Column: 978-3-030-50426-7_Chapter_11.nxml--Unnamed_0; 978-3-030-50426-7_Chapter_11.nxml--Functions
Caption: The exemplary results of the tests are summarized in Tables 4 and **5**  The comparison test results of the PSO algorithms on the CEC2014 test suiteF7StdF8F9F10F11

Paper: PMC7302555
